Gene lists read by software from the paper's tables and supplementary files (Rummagene). Names were converted to human gene symbols, whatever the organism studied; row order is not kept.

Genes (366): IL2, IL4R, DFFA, PGF, IL22RA1, MGLL, FIS1, DAG1, ANGPTL4, EPCAM, ACTN4, CSF1, NBN, PARP1, CXCL14, KLRB1, CXCL17, CD40LG, PTX3, KLRD1, CEACAM21, B4GALT1, HSPA1A, SMPDL3A, FLT3LG, CLIP2, LSP1, CD276, FST, IL6, MEPE, OSCAR, LY75, ICA1, BANK1, CRELD2, LIFR, IDS, EPO, CTRC, ARNT, IL17A, ARHGEF12, DAPP1, IRAK4, HLA-E, PRKCQ, ITM2A, IL11, SPRY2, SLAMF7, IL15, OMD, AMN, SCGB3A2, WAS, SERPINB8, RABGAP1L, METAP1D, CEP164, FASLG, OSM, TNFSF12, TPSAB1, MATN2, MPIG6B, SULT2A1, GAL, SIRPB1, HPCAL1, COLEC12, TNFSF13, EIF5A, CTSO, IL4, CD48, BACH1, GZMB, YTHDF3, CLEC4C, DNER, NCR1, CST7, DNAJA2, NTF3, NCK2, CD40, IL17D, CD58, TNF, FSTL3, IL15RA, PTPN6, CD83, MILR1, TNFSF10, AXIN1, ICAM4, MZB1, TRIM21, CD6, IL17RB, CTSC, CCN2, IL3RA, SCGN, SRPK2, LAT, PPP1R9B, AGER, AGRN, PNPT1, KRT19, GBP2, FKBP1B, TNFRSF13B, HEXIM1, PLA2G4A, CHRDL1, CD79B, CXCL8, ADA, CCL3, CXCL10, IFNG, LY9, IL13, SHMT1, IL1A, COL9A1, GLOD4, SMOC2, TNFRSF4, MGMT, JCHAIN, ESM1, FCRL6, PADI2, CCL28, ITGA6, SPON1, CDON, ENPP5, CCL13, FOXO1, AOC1, MEGF10, NFASC, FCRL3, JUN, PRSS8, PDLIM7, CD22, GMPR, TGFB1, PDGFB, ALDH3A1, CCL20, IL17F, SPINT2, RGS8, PTH1R, SPINK4, IKBKG, IL7, PCDH1, REG4, LAP3, ANGPTL2, NUDC, CD200R1, CCL11, TNFRSF14, PIK3AP1, SIGLEC10, CXADR, CXCL3, GZMA, TLR3, TPP1, TGFA, AGRP, IL1RN, PRDX5, TPT1, CD4, FCRL2, HGF, IL1B, BCR, EGF, SLAMF1, IL18, IL12RB1, PSIP1, CCL24, PRDX3, PLXNA4, FGF19, ANGPT1, WFIKKN2, SCRN1, LGMN, ISM1, LGALS9, IL10RB, DGKZ, CXCL6, ROBO1, EGLN1, IL36R, CLEC4A, BTN2A1, CLEC7A, LILRB4, FCAR, LHPP, NELL2, LAIR1, TNFRSF11A, CNTNAP2, LGALS4, MANF, CCL25, NFATC3, AMBN, FGF5, TBC1D5, DBNL, ERBB3, SIT1, RAB37, PNLIPRP2, PSMG3, WNT9A, LRRN1, LY6D, CLSTN2, CD244, NME3, IL16, MERTK, NCLN, MAPK9, NUB1, TNFRSF13C, GOPC, CCL21, NPPC, CD200, TRAF2, FGF2, BSG, IL33, SH2D1A, CCL7, IL32, CD70, SCGB1A1, PREB, IL5RA, LAMP3, NCF2, F2R, FABP9, EIF4G1, PRELP, ADAM23, SELPLG, IL10, ITGA11, EDAR, CRIM1, SIGLEC1, TNFAIP8, RAB6A, CRKL, CXCL9, IRAK1, PKLR, NRTN, CSF3, ATP5IF1, CRLF1, DNPH1, IFNLR1, CLEC4D, PSPN, CDSN, TREM2, IL10RA, ARTN, PRKAB1, LTA, VASH1, TNFSF11, IL5, HSD11B1, LTBR, PROK1, BID, MVK, EPHA1, DECR1, ENPP7, NFATC1, ENAH, TRIM5, IL2RB, SCG3, TIMP3, IL12B, TNFRSF11B, CRHBP, VEGFD, DPP10, SKAP2, CCL4, IL20RA, SLC39A5, PLAUR, CCL26, IL17C, IL20, ANXA11, CCL17, HLA-DRA, PTPRM, CD84, LTO1, TANK, BTN3A2, STX8, PAPPA, CD160, GALNT3, PON3, NT5C3A, FABP1, MLN, ITGB6, CLEC4G, MMP1, CKAP4, KYNU, ADGRE2, BCL2L11, IL18R1, MAP2K6, CXCL1, MMP10, C1QA, CXCL12, LAMA4, FXYD5, IL1R2, VEGFA, CCL23, TFF2, CCL22, SAMD9L, MYO9B, IFNGR1, IL24, HCLS1, CASP2
Column: JCSM-17-e70188-s001.xlsx-Table_S1-Unnamed_2

Genes (333): IL17F, CCL28, F2R, PNLIPRP2, CD70, CLIP2, FST, CXADR, EGF, SAMD9L, TPT1, SLAMF1, TPSAB1, ENPP5, KLRD1, ISM1, SERPINB8, FSTL3, WAS, C1QA, WNT9A, TNFAIP8, SIGLEC10, HEXIM1, CCL25, ANXA11, DAG1, FKBP1B, ITGA6, CRIM1, IKBKG, CLSTN2, CCL13, ERBB3, MEGF10, CEP164, LGMN, B4GALT1, SCGB1A1, SPINK4, JCHAIN, IL13, ANGPT1, CXCL8, BSG, LAMA4, CTSC, NUDC, REG4, IL1A, SIT1, CCL21, CCL26, CD276, CCL7, ANGPTL4, IL4R, NPPC, TNFSF11, NUB1, NFASC, KYNU, CCL24, SPON1, IL17RB, IL3RA, AGRP, PRDX5, IL4, SCG3, FCRL2, ITGA11, NFATC3, IL1B, GOPC, SULT2A1, NCK2, EGLN1, LHPP, PDGFB, IL12B, FASLG, CCL22, PTPN6, SCRN1, TNFRSF4, IL24, PROK1, GMPR, CXCL14, IL15RA, CTRC, FABP9, IL36R, VEGFA, MERTK, CD40, DGKZ, PSMG3, SIGLEC1, ADA, FGF2, VEGFD, PLA2G4A, IL12RB1, CHRDL1, HCLS1, IL11, NTF3, CCL11, CST7, IL1R2, LAP3, SCGB3A2, PRKCQ, PRKAB1, CCL17, FCRL6, CD58, CD4, TANK, PTX3, PDLIM7, BACH1, EPO, IFNLR1, ENPP7, EIF4G1, FXYD5, ALDH3A1, TNFRSF13B, COLEC12, TPP1, MANF, PON3, ANGPTL2, PSIP1, CXCL17, LRRN1, CD48, SPRY2, VASH1, MAP2K6, KRT19, ICA1, MMP1, PADI2, AMBN, SKAP2, CLEC4C, METAP1D, NCF2, EPCAM, RAB37, LTO1, FIS1, TRAF2, STX8, CSF1, NT5C3A, IRAK1, IL20, SPINT2, FCRL3, SMOC2, DNAJA2, CLEC4D, IL2, IL18R1, ARNT, IL5RA, IL22RA1, PCDH1, CXCL3, NME3, ITM2A, NFATC1, CRLF1, PLXNA4, BTN3A2, MATN2, PTH1R, LGALS9, IL33, DBNL, LAT, IL5, TIMP3, SLC39A5, LAMP3, CLEC7A, SCGN, PRELP, GALNT3, GBP2, KLRB1, CXCL12, GLOD4, TREM2, CRKL, PSPN, IL15, CXCL1, IFNG, PTPRM, IL17C, IFNGR1, CDON, TFF2, PRSS8, CD244, MZB1, ARTN, COL9A1, IL32, PGF, HPCAL1, IL17A, DNPH1, CXCL10, BCR, BTN2A1, FGF19, IL7, MEPE, CD22, CD40LG, NRTN, CSF3, NCLN, LY9, SLAMF7, ITGB6, LY6D, ARHGEF12, LIFR, MLN, CRELD2, PAPPA, WFIKKN2, IRAK4, MVK, AGRN, ESM1, GAL, PRDX3, RGS8, HGF, CD6, DPP10, EDAR, PPP1R9B, JUN, ADGRE2, CKAP4, TNFSF13, IL18, IL1RN, LTBR, ENAH, SH2D1A, CXCL6, CLEC4G, IL16, CLEC4A, CCN2, TNFRSF13C, ICAM4, FABP1, IL20RA, BANK1, TNFRSF11A, SELPLG, RABGAP1L, PNPT1, MILR1, DAPP1, ADAM23, MMP10, RAB6A, DECR1, CD83, MAPK9, TLR3, OMD, CD200, SMPDL3A, HSD11B1, CD160, DNER, CD84, IL17D, CD79B, CXCL9, TGFA, CASP2, GZMA, SRPK2, FOXO1, TRIM21, TBC1D5, IL10RA, CRHBP, PLAUR, NBN, OSM, IDS, PIK3AP1, TNFSF12, PREB, DFFA, NELL2, AXIN1, FGF5, FLT3LG, CCL20, TNFRSF11B, LY75, AOC1, ROBO1, IL10RB, TRIM5, SIRPB1, IL10, IL2RB, TNFSF10, AMN, CD200R1, IL6, PARP1, MYO9B, YTHDF3, MGMT
Column: JCSM-17-e70188-s001.xlsx-Table_S2-all-Ensembl_id; JCSM-17-e70188-s001.xlsx-Table_S2-S_vs_NS-Ensembl_id

Genes (361): PLAUR, MATN2, SRPK2, CRELD2, CCL22, ALDH3A1, DECR1, CD83, IL13, LRRN1, LY9, VEGFD, CXCL10, IL12B, FST, AGER, PROK1, FOXO1, PADI2, NTF3, DAG1, CCL25, CD6, NRTN, NT5C3A, JCHAIN, TNFSF11, CKAP4, CASP2, ARTN, KYNU, WNT9A, NBN, AXIN1, ARHGEF12, OSM, SIRPB1, HPCAL1, NME3, PDGFB, FASLG, CD70, EGF, CCL4, PPP1R9B, PAPPA, TFF2, ENPP5, ICAM4, CD48, CCL28, JUN, MMP10, CXADR, NFASC, CEP164, CD244, TNFSF13, CLEC4A, ADGRE2, CD40, FIS1, MVK, NFATC1, SH2D1A, SCGN, MZB1, IL17C, IL2RB, IRAK1, LAIR1, SLC39A5, ARNT, TNF, FCRL6, FCRL3, IL17A, CST7, PDLIM7, KLRB1, DNPH1, IL7, LAMA4, CSF3, CTSC, TANK, SLAMF7, CCL13, SPRY2, MPIG6B, IL17F, SKAP2, CD79B, HSD11B1, LGMN, PREB, WAS, FGF5, PSPN, HLA-DRA, ITGA6, SCGB3A2, TGFA, CRLF1, LY75, CCL17, FGF2, PTX3, TNFRSF4, PKLR, SHMT1, LTO1, TPP1, AMN, IL17RB, IL15, DBNL, ACTN4, MLN, MGMT, AGRN, BACH1, IFNLR1, IL6, IL24, PRELP, NELL2, IL33, NPPC, AGRP, IL2, ITM2A, TNFAIP8, LILRB4, HLA-E, CEACAM21, CD200, IL10RA, IDS, AMBN, ROBO1, RABGAP1L, IL10RB, CCL21, CRHBP, TGFB1, FCRL2, ENPP7, RAB37, PTH1R, EPO, LIFR, CXCL8, CCN2, NUB1, BSG, MILR1, CD84, DFFA, EPCAM, ADA, DAPP1, MAPK9, TNFSF10, PRDX5, EIF5A, SIGLEC1, CXCL12, ESM1, TNFRSF14, MYO9B, CXCL9, ATP5IF1, FSTL3, TIMP3, ANGPT1, SERPINB8, PSMG3, CCL3, CLEC4C, SCGB1A1, CD200R1, TRAF2, LHPP, CXCL1, IL22RA1, CXCL14, BTN3A2, HGF, ICA1, TLR3, LAMP3, IL16, IKBKG, PON3, TPSAB1, EDAR, CRKL, PRDX3, SLAMF1, FGF19, FABP1, FXYD5, IL1R2, CD58, PLA2G4A, COL9A1, LGALS4, OSCAR, IL3RA, IL18, ENAH, IL1A, CXCL17, METAP1D, TNFRSF11B, IL4R, SPON1, HCLS1, TRIM21, PRKCQ, GBP2, BANK1, VASH1, LGALS9, PSIP1, KRT19, CLEC4D, CDON, TREM2, ITGA11, CSF1, ERBB3, NUDC, IL18R1, PGF, IFNGR1, FKBP1B, TNFRSF13B, RAB6A, PRSS8, GMPR, FLT3LG, CTSO, RGS8, IL10, IL1RN, ITGB6, CXCL6, CCL26, LAP3, SIGLEC10, ADAM23, MEGF10, OMD, MMP1, IL5RA, SULT2A1, SMPDL3A, SIT1, FABP9, TNFSF12, LSP1, KLRD1, CD276, CD4, HEXIM1, MANF, IL20, IL20RA, CLEC4G, MAP2K6, STX8, CDSN, TPT1, PNPT1, CD40LG, IL15RA, GOPC, LTBR, IL32, EGLN1, PARP1, SMOC2, ANXA11, IL17D, ANGPTL4, IL11, CLEC7A, PNLIPRP2, IL1B, LAT, WFIKKN2, DGKZ, CTRC, NCK2, B4GALT1, F2R, IL12RB1, NFATC3, IL4, AOC1, IL5, TBC1D5, VEGFA, PLXNA4, TNFRSF13C, EPHA1, CRIM1, IRAK4, IL36R, CLSTN2, CLIP2, SCRN1, CCL23, PTPN6, PRKAB1, REG4, GZMA, LY6D, SPINK4, PIK3AP1, PTPRM, GALNT3, C1QA, EIF4G1, ANGPTL2, BTN2A1, GLOD4, MERTK, CD160, HSPA1A, TRIM5, BCR, SPINT2, MEPE, SCG3, CCL24, CD22, CCL20, CXCL3, DPP10, CCL7, NCLN, SELPLG, CCL11, CNTNAP2, ISM1, TNFRSF11A, YTHDF3, DNER, NCF2, SAMD9L, COLEC12, IFNG, GAL, DNAJA2, NCR1, PCDH1, CHRDL1, FCAR
Column: JCSM-17-e70188-s001.xlsx-Table_S2-all-Assay; JCSM-17-e70188-s001.xlsx-Table_S2-S_vs_NS-Assay; JCSM-17-e70188-s001.xlsx-Table_S2-_difference-Assay

Paper: PMC12811042
